Paper: PMC3315571
Gene lists read by software from the paper's tables and supplementary files (Rummagene). Names were converted to human gene symbols, whatever the organism studied; row order is not kept.

Column: pone.0034546.s002.xlsx-gene_HIGH_C1_miR_LOW_C1-Unnamed_3
Caption: the gene low specifically in the given subtype, or vice versa (Figure 2 and **Dataset S2**)  miR:mRNA pairs correlated with tumor subtype. (XLSX)  Click here for additional data file
Genes (26): EPHA7, NRAS, NLGN1, PEG10, PAN2, SOX12, SLITRK5, POPDC3, NSG1, COXFA4L2, CACNA2D2, GPC4, EYA4, CCNL2, AKAP8L, KLRF1, EZH2, IGF2BP3, LGR5, MARCKSL1, MST1, GAS2, KCNJ12, KCNMB2, KAZALD1, SLC6A15

Column: pone.0034546.s002.xlsx-gene_LOW_C1_miR_HIGH_C1-Unnamed_3
Caption: the gene low specifically in the given subtype, or vice versa (Figure 2 and **Dataset S2**)  miR:mRNA pairs correlated with tumor subtype. (XLSX)  Click here for additional data file
Genes (251): TPBG, SPAG1, GZMK, CDKN1A, SGK1, PTGS2, EFR3A, AGTR1, FZD1, BHLHE40, HEPH, FBN1, PDZD2, NRP2, LAPTM5, SMCO4, NCALD, KLHL4, PTPRC, INHBA, CALD1, GNG12, ARHGEF6, CD55, PCDH17, EGR3, KLK10, TPM1, VGLL3, RAB11FIP5, JUNB, CLEC5A, MMP2, CXCL14, RGS4, LUM, SKAP2, CILP, TMEM176A, COL1A2, GABRP, VCAM1, SLC24A3, FCGR2B, THBD, PDLIM3, KCTD12, TTC9, SLC26A2, PLEKHO2, CREB3L1, ETV1, C1QB, TPM2, EMP1, OLR1, DPT, SPON2, GIMAP6, ACSL1, AOAH, COLEC12, SAT1, CYBB, FGL2, FGF1, TBC1D2B, VSIG4, NTM, SORL1, SYNE1, HLA-DMB, RABGAP1L, ITGA5, PRKCH, IL13RA1, SPOCK1, APBB1IP, DUSP10, LCP1, KCND2, DST, CELF2, PLS3, TGFBI, WWP1, CEMIP2, CCN2, DPYSL3, LTBP2, IQGAP1, PRSS23, EGR1, MICAL2, TWIST1, COL8A2, KIAA0513, ADIPOQ, ALOX5, HOXA5, MSN, SLC2A3, ZEB2, SNAI2, ACSL5, PRRX1, LMNA, KIAA0930, MS4A6A, CLEC7A, PDP1, PDLIM2, MAFB, SULF1, RUNX1T1, PDPN, ENPP1, CLDN10, SLC6A6, FAS, RUNX1, MACF1, VPS13C, GREM1, RASSF2, CPED1, COL11A1, LRRFIP1, CTSK, ALDH1A3, KAT2B, TACC1, MS4A4A, MEF2C, PPARG, ARID5B, MSR1, ABR, SUSD6, LCP2, CCR1, MAP3K5, ITGAV, HSPB8, PMP22, SLC16A7, TREM1, MTDH, SRGN, KLF10, HEG1, PDLIM5, NRP1, ZCCHC24, RTN2, HEYL, KLF6, FYB1, ADAM12, WIPF1, CD248, SGCD, TYROBP, COL5A2, RCAN1, PMEPA1, SLA, ITGB3, THBS1, SPSB1, WWC3, SGMS1, SVEP1, RGS2, PLPPR4, CALB2, CLEC2B, FCGR1A, EGLN3, PTGER2, TMEM176B, ATP10D, CTSS, ELMO1, MRC2, FCGR2A, LRRC15, IER3, TNFSF12, KLK7, LAPTM4B, COL6A3, GJA5, PCTP, IL10RA, LHFPL6, EGR2, CACNA1C, TGFBR2, TIMP3, RUNX3, SEMA3D, GFPT2, PTPRE, FBLN5, CDH11, STK17B, MAF, FKBP14, KIF26B, CNN1, NUAK1, IGF1, FGF7, POSTN, TNFRSF21, XYLT1, KCNS3, MFAP5, RAB27A, UPP1, DPYD, CXCL12, ADGRA2, FN1, RUNX2, MMP11, CAMK2N1, TFAP2C, LIMA1, MMP7, F3, MMD, IL1RAP, DDIT4, ADAP2, MYLK, GPNMB, COL3A1, SCD, GREM2, UBL3, MINDY2, LITAF, TNC, CD48, LMO2, PLAU, MDFIC, GJA1, SRPX

Column: pone.0034546.s002.xlsx-gene_HIGH_C2_miR_LOW_C2-Unnamed_3
Caption: the gene low specifically in the given subtype, or vice versa (Figure 2 and **Dataset S2**)  miR:mRNA pairs correlated with tumor subtype. (XLSX)  Click here for additional data file
Genes (32): CLDN11, FZD7, CDK6, ZNF365, VIM, SSPN, NPAS2, FBXL7, LYVE1, TRIB2, NR2F1, FSTL1, SPOCK2, CPZ, SPRY4, AKT3, NR2F2, PDGFRA, PID1, CHRD, PDGFC, ELN, ADRA2A, CD200, MGP, MAN1C1, NRIP1, PALLD, MN1, CES1, LMOD1, WNT5A

Column: pone.0034546.s002.xlsx-gene_LOW_C2_miR_HIGH_C2-Unnamed_3
Caption: the gene low specifically in the given subtype, or vice versa (Figure 2 and **Dataset S2**)  miR:mRNA pairs correlated with tumor subtype. (XLSX)  Click here for additional data file
Genes (9): CCNE1, GRB7, KIF4A, USP18, LAMP3, CSAD, PHACTR4, PTGS1, MYCL

Column: pone.0034546.s002.xlsx-gene_HIGH_C3_miR_LOW_C3-Unnamed_3
Caption: the gene low specifically in the given subtype, or vice versa (Figure 2 and **Dataset S2**)  miR:mRNA pairs correlated with tumor subtype. (XLSX)  Click here for additional data file
Genes (53): IL15RA, KPNA2, CDCP1, CCL5, HOXD1, APOC1, TFRC, IFNG, APOL6, VCPIP1, TNFAIP8, EHF, ESRP1, ADM, ERBB3, PRRG4, XK, CD69, CDR2L, SLAMF8, C2, TRPS1, VAV1, ABCA1, SIGLEC1, OAS2, GBP1, TNFSF10, CXCL10, OSBPL3, IDO1, MYB, ACP3, VTCN1, NR4A2, IRF1, POU2F3, ARAP2, TNIP3, SLC5A1, IL15, DEPTOR, GABRE, IL12A, CD44, S100A14, TMPRSS4, APOL2, BCL3, FRK, XAF1, OSTF1, LRP8

Column: pone.0034546.s002.xlsx-gene_LOW_C3_miR_HIGH_C3-Unnamed_3
Caption: the gene low specifically in the given subtype, or vice versa (Figure 2 and **Dataset S2**)  miR:mRNA pairs correlated with tumor subtype. (XLSX)  Click here for additional data file
Genes (31): CDH2, SYT13, DACH1, PKIA, CDO1, SOX11, NAP1L3, LRAT, FGF13, BEX1, TRO, ADGRL3, TCF7L1, NELL1, PFN2, TUSC3, LRP4, ZNF219, FXYD1, SALL2, PAK3, GNAI1, WLS, NREP, NUDT11, CDON, RBP1, GSPT2, TMSB15A, FAM110B, COL2A1

Column: pone.0034546.s003.xlsx-miR_worse_gene_better_M-Symbol
Caption: (P<0.05, univariate Cox) but in opposite directions to their predicted interactors (Figure S3 and **Dataset S3**)  miR:mRNA pairs correlated with patient outcome. (XLSX)  Click here for additional data file
Genes (227): MOB3B, PHTF2, AQP6, FPGS, MATN2, FUT8, DUSP6, TUSC3, NRL, POU2AF1, LPIN2, PTPN9, CHODL, IL7R, BRD9, SDHA, HNRNPC, ATP6V1G2, OBSL1, ANXA13, TREML2, PLAC1, BCAT1, ZC2HC1C, FOXJ1, CCDC170, MAZ, SAC3D1, HMGB3, AMMECR1, TEC, SLAMF7, TMX4, LEF1, RCN2, THUMPD1, SNRPC, PHKG2, GOLPH3, RXRB, BTN2A2, UBASH3A, COXFA4L2, TRIM24, BCL7C, FBXO21, TBX2, ZNF280B, ZNF592, FZD5, SLAMF1, NALF2, TUFM, POLG, PRSS16, BMPR2, CDH6, TMEM134, GLG1, CXCL11, TMED10, KREMEN2, BICRAL, CD38, IGFBP5, CLTA, FAM8A1, SPRY1, FADS1, EDAR, CRIP2, USP18, PRKCA, BACE1, MLH3, LRIG1, GANAB, HYAL2, CIB1, DNAJB5, HIRIP3, DAXX, ENTPD5, CETN2, GPRC5B, TCP11, GAB2, ZBTB14, TMEM35A, NONO, NIPBL, JAKMIP2, CXCL9, ARHGEF2, FJX1, ERH, ICOS, GAD1, NUDT3, SIPA1L1, FURIN, ID4, ITK, GALNT6, C2, ABI2, ETV5, ADD2, FASTKD2, B3GAT3, WDR45B, ZNF839, HIP1, CBX5, CTLA4, HNRNPUL2, PIM2, GDF11, LUC7L2, MEIS1, PHF1, SERPING1, ASB7, PRR3, RTN3, PBLD, HSD11B2, SETD3, STX6, MREG, TRIM27, HLA-DMB, ZFR, PQBP1, HLA-DOA, CSPG5, CUL4B, PCK2, LRIF1, ZFAND3, PAK1, GEMIN8, MYO10, WT1, NPAS3, CD6, IRF4, CASP2, NUCB2, MYL12B, RUSF1, DLGAP1, ELK1, PRPF19, NLGN3, NOTCH4, XRCC5, ANKRD12, TPM3, SLC1A4, SLC7A11, DDR1, RPN1, CDH20, MBTPS1, AREL1, SRCAP, LRTOMT, FZD3, PDIA4, DCAF11, RNF125, ADAM28, RSF1, VOPP1, ZNF76, KCTD13, PDZD2, TTLL5, RALA, H2AC8, PPP4C, AMACR, NMNAT2, TSPAN7, THAP4, TMEM254, SLC13A3, TSPAN3, APEX2, ZMYM3, LEPROTL1, ITGA7, BCOR, PRR5L, SLC4A8, H3C6, SSBP1, ADIPOR1, CREB3, TAPBP, PTPN2, TBC1D10B, CASP10, HLCS, NAB1, ZBTB22, AGPAT1, HEY2, CASP8, SH2D1A, SUMO1, SUB1, MRPL52, SLC5A3, EDNRB, PLEKHB1, SPRY2, NDUFC2, ARL6IP5, CXCR4, BICD1, CSRP1, HAUS4, UBD, EMSY, HOXC5

Column: pone.0034546.s003.xlsx-miR_better_gene_worse_M-Symbol
Genes (270): RXRA, SRC, STX16, TVP23B, PTDSS1, UBE2B, ID1, NDST1, ESD, SAG, PPP3CA, VSIG4, TSLIG3A, RGS17, MBNL2, RNF128, TGM2, KAZN, PRDM2, GEMIN7, PEX3, SAMD4B, IGF2BP3, TRIM3, CLPTM1, FOSB, HHLA2, SERTAD3, ADH1C, GTF2B, PHF20, C6orf120, GRB7, NBPF3, ATF3, TCF15, BTN1A1, BLTP2, KLF10, PAPPA, VASP, OSBPL2, HDAC5, KRT4, SNX2, ADGRF1, ZFP36, ZNF12, RGS7, TTPAL, B4GALT5, XPO4, NEK3, RASSF8, SH3PXD2A, PDP1, RBFOX2, FRK, RHOT1, SNAI1, LTBP1, PPIP5K2, CSNK1G3, PCBP3, NEFM, HOXC8, RTEL1, KPNA3, UQCC1, TGIF2, TTC27, RNF220, PPP6R2, MED1, DUSP1, XRCC4, YTHDF1, MPC1, TBX21, ERGIC3, PVR, APC, NDRG3, LRCH1, ACVR2A, SPRYD7, TFPI2, SVIL, PLSCR3, LIPE, GNPTAB, AFAP1, RALGPS1, TPCN1, YWHAB, GPALPP1, IQSEC1, FSTL3, POLR1D, RAB22A, AKAP11, TNFSF11, RAB11FIP5, CBFA2T2, DCP2, NLE1, GARRE1, FOXO1, RAB5IF, PABPC3, NSF, MTUS1, KIF26B, SGK1, HIC2, SH3TC2, SPATA2, TMEM184B, RABAC1, BLCAP, SPON2, DLGAP4, ANKRD46, AP3S1, TGFBR2, FRY, SACS, TRPC4AP, DMWD, MAPKBP1, TBR1, CHD1, ZNHIT6, MTCL2, ADCYAP1, PDGFA, ZHX3, ATP11A, DHX35, POLDIP2, NCOA3, DCC, NLK, ARHGEF7, BLMH, ERCC1, SGK2, CACNB2, TMEM181, PHACTR2, ATP1A3, ELMO2, MAB21L2, FOXG1, DLL3, TRIM13, DUSP8, EFNA1, PARD6B, IL22, NDUFA3, SUPT5H, MIOS, SPOCK1, FAM234B, RIN2, AUNIP, ZCCHC10, SASH1, NECAB3, EZH1, CACNA1G, MAGEL2, GMEB2, CTSA, ENOX1, PROCR, PTGFR, FEZ2, KIZ, UGGT2, HIF3A, PHOX2B, ARMH3, DNAI2, RALGAPB, TPK1, JADE2, TAF4, ASAP3, CASC3, HSPB8, DBF4B, ANXA4, LYVE1, GTF2F2, CDK5RAP1, CAST, SUPT6H, PPFIA2, PDPN, IMPDH1, SRP19, TBPL1, PTCD2, FRAT1, ANGPT1, RB1, RBM42, CACNA1C, WTAP, UTP14C, PTPN13, NEFL, SFRP1, B3GALT1, ZFHX4, SLCO5A1, PTPN1, MAP3K4, MTMR9, DKK1, CTNND2, CITED2, CTNNBL1, FNDC3A, CADM4, VAV2, UST, IRF2BP1, GAGE1, PTPRK, YTHDC2, URI1, MRPS12, STK4, PSME3, RCBTB1, GRIA3, CALB1, ADRA2A, GP6, HOXA9, MARK4, RPS6KA2, ARHGEF10L, IGFBP6, TBC1D8B, ASPA, RIMS3, TBP, TBC1D22A, GAP43, VGLL1, ZNF331, PMFBP1, SERINC3, EPB41L1, ZNF277, CALCOCO2, WIPF2, FAM222B, GABRB2, RIOX2, RBMS3, EFNA5, RAB4B, CUX1, BCHE, PDE2A

Column: pone.0034546.s003.xlsx-miR_worse_gene_better_TS-Symbol
Genes (75): HNRNPC, ZMYM3, PTPN9, LRIG1, EDAR, HDLBP, FBXO21, SLC5A3, AMMECR1, ELK1, STX17, SLC7A11, HIP1, FUT8, GAD1, MYO10, CASP2, RXRB, CUL4B, HMGB3, ETV5, RUSF1, ALDH5A1, BICRAL, ZBTB14, IDH2, ZNF592, BMPR2, MEIS1, PHLDA3, BACE1, ZFAND3, EMSY, FURIN, CDH20, MOB3B, GANAB, NMNAT2, MRPL52, TBX2, LEPROTL1, CCR7, DNAJB5, SPRY1, LEF1, PHTF2, CAPN5, FZD10, PRR5L, ANKRD6, ABI2, ZBTB22, PDZD2, GDF11, ORAI3, NRL, BCAT1, RNF125, WDR45B, IGFBP5, VPS52, ADIPOR1, NONO, HLCS, SLC1A4, PHF1, ID4, PDIA4, EDNRB, NIPBL, ANKRD12, FZD3, NSG1, KCTD14, ASB7

Column: pone.0034546.s003.xlsx-miR_better_gene_worse_TS-Symbol
Genes (164): ATP11A, RALGAPB, CTNND2, IRF2BP1, RBFOX2, PPFIA2, PPIP5K2, NLK, PAPPA, LIPE, NTN1, TMEM184B, FAM234B, PHF20, NDUFA3, NDST1, ARHGEF7, HOXA9, PPP3CA, RALGPS1, GABRB2, CRLF3, PHACTR2, DCP2, WIPF2, RPS6KA2, NEK3, POLDIP2, RIMS3, SLCO5A1, TGFBR2, YTHDC2, GEMIN7, C6orf120, ELMO2, PDP1, GNPTAB, MBNL2, CAST, PPP1R3D, XPO4, CSNK1G3, DLGAP4, MED1, FOXO1, AKAP12, PTPN1, PHOX2B, STK4, FEZ2, MAPKBP1, SNX2, GAP43, AKT2, HIC2, CBFA2T2, SH3TC2, DMPK, FRY, TTPAL, DKK1, YWHAB, PARD6B, ADCYAP1, SH3PXD2A, TBPL1, FRAT1, NCOA3, PSME3, SPRYD7, TAF4, JADE2, POLR3G, RCBTB1, APC, ALOX12, CCN2, SERINC3, MCC, PTPN13, APMAP, DOCK6, FBXL18, RAB11FIP5, DUSP8, IGF2BP3, SPATA2, TSLIG3A, C2CD2, SGK1, GRIA3, FOSB, TFCP2L1, FOXG1, PPP6R2, IMPDH1, EPB41L1, PFDN4, CTSA, CACNA1C, CADM4, TNFSF9, FNDC3A, PTGFR, PDK4, CALB1, TGIF2, MTMR9, ACVR2A, HOXC8, TVP23B, CHD1, UST, ADRA2A, SASH1, ATF3, RBMS3, RAB4B, ZHX3, LTBP1, ANKRD46, MRTFA, PABPC3, MAP3K4, NEFM, LIPA, SRSF6, HIF3A, PDGFA, SPOCK1, MYH2, PRDM2, TFPI2, MAB21L2, SLITRK3, EZH1, FRK, GALNT10, TRIM3, VAV2, FAM222B, DUSP1, SFRP1, B4GALT5, NEFL, ZFHX4, DLD, GARRE1, BLCAP, TBP, AKAP11, RAB22A, CTNS, CUX1, NFS1, PABPC1, BLMH, NSF, SACS, RB1, MTUS1, OSBPL2, SRP19, KPNA3

Column: pone.0034546.s003.xlsx-miR_worse_gene_better_M-TS-Symbol
Genes (28): ZMYM3, FUT8, ZNF592, BMPR2, HNRNPC, BCAT1, EMSY, ANKRD12, IGFBP5, CASP2, CDH20, GANAB, SLC5A3, FBXO21, FZD3, LEF1, ZFAND3, NIPBL, RUSF1, PHF1, HLCS, NMNAT2, GAD1, ELK1, NONO, ZBTB22, HMGB3, MYO10

Column: pone.0034546.s003.xlsx-miR_better_gene_worse_M-TS-Symbol
Genes (92): PSME3, FOXO1, HIF3A, ADCYAP1, MAPKBP1, GABRB2, HIC2, OSBPL2, DCP2, FOXG1, B4GALT5, TGFBR2, FOSB, CHD1, RBMS3, LIPE, ZFHX4, PDP1, CACNA1C, EPB41L1, HOXC8, GNPTAB, IGF2BP3, PHACTR2, SPOCK1, ZHX3, PHF20, MAP3K4, RALGAPB, NLK, TBPL1, FAM222B, SGK1, TBP, SACS, HOXA9, TAF4, FRK, CTNND2, ADRA2A, PARD6B, GARRE1, RB1, RIMS3, FAM234B, DLGAP4, WIPF2, TVP23B, TGIF2, PTPN13, APC, ELMO2, SRP19, TSLIG3A, GEMIN7, ANKRD46, RAB22A, MED1, SH3PXD2A, RCBTB1, NEFM, ATF3, JADE2, PHOX2B, CUX1, RALGPS1, RAB11FIP5, EZH1, PPP6R2, C6orf120, NEK3, XPO4, CSNK1G3, CADM4, SH3TC2, PTPN1, UST, FEZ2, FNDC3A, IRF2BP1, ACVR2A, BLCAP, PAPPA, ARHGEF7, TMEM184B, AKAP11, MBNL2, PRDM2, GRIA3, RAB4B, PPIP5K2, STK4

Column: pone.0034546.s019.xlsx-Sheet1-Top-20_methylation_probes_positively_correlated_with_DNMT3A_expression
Caption: with DNMT3A expression were enriched for genes showing an impact by methylation (Figure S12, **Table S1**)  DNA methylation probes most correlated with DMN3TA expression. (XLSX)  Click here for additional data file
Genes (18): LGALS12, MIA2, SREBF1, NDUFS2, XDH, CXCL17, GLIPR1L2, GREB1, S100A16, NNMT, GBP4, VNN2, LGALS2, TRIM22, DAPP1, C3, PLEKHS1, NUPR1

Column: pone.0034546.s004.xlsx-correlation_matrix_clustered-Gene
Caption: (Figure 4B, consisting of 1760 genes and 35 miRNAs, matrix data table available as **Dataset S4**)  miR:mRNA correlation matrix for top expression miRs and mRNAs. (XLSX)  Click here for additional data file
Genes (1737): ORC6, EML1, CLTB, H3C14, TDO2, MKI67, SLC5A12, RBM8A, MAD2L1, TACC1, TAPBPL, MEX3B, VCAN, LRFN5, EPYC, AFF1, ITGB2, FLRT1, IFT88, TMEM178A, NRP2, NAV1, DTNA, NFKBIA, NMI, CASP3, ZNF43, HLA-DPA1, ECT2, CD180, GZMB, DNMT3A, TMEM51, TNS3, AGR3, EYA4, DOCK10, MT2A, STAB1, FGF1, GNA15, VDAC1, LGALS3, SREBF1, GDAP1, ZNF493, TRIM38, SBNO2, CCDC34, ZNF606, SCG2, HLA-DOB, NOD2, PPM1M, SPI1, RGS3, TMOD1, FADS1, KHDRBS1, CAVIN3, TFDP2, RETSAT, CCNF, TTLL4, TWIST1, TRIM21, SLIT2, ZNF695, ZFP2, ZFAND4, PACS1, BCL7A, BBOX1, KIF20A, HMGA2, GEM, FGD2, LYST, SPSB1, PTTG1IP, CEMIP2, PCOLCE2, TCTA, ABI3, PTCD3, ZEB1, BST1, GIMAP6, BSN, PLK1, HLA-DOA, MARK1, SDC1, TRPV2, CARD6, CBX8, SCGB2A2, ADAMTS4, CD36, IFI30, FAM114A1, ZKSCAN3, IRF1, DOCK9, INHBA, NBEA, CDH13, BAK1, COL10A1, SAMSN1, MYH10, ABTB3, CYBA, IRAK1BP1, PTTG1, SVEP1, GORASP1, ARHGAP15, GALNT5, CIITA, RACGAP1, RAVER2, SESN2, TRAK2, FAP, TNFSF12, AADAT, SPRYD3, TEX9, SLC46A2, SELENOV, MYH7B, NRP1, LRGUK, ZNF683, CCDC69, BLMH, ORC1, POGZ, STIL, NUF2, EIF4E3, CALCOCO2, STBD1, FBXO5, NAALAD2, EMID1, TLCD3A, IL6ST, DEPDC1, TMEM71, LRP4, ZNF492, ZNF133, PTBP3, SETDB1, ACSL5, SPOCD1, STARD13, GLMN, PTK7, SSPN, CD44, PCED1B, ITGBL1, SP4, TUBB2B, PER2, PTGER2, PENK, LOX, LGALS1, ESCO2, CD300A, TTC9, TNFRSF1B, ZBED3, PLEKHG1, C1QA, KBTBD7, OSMR, ODAD2, ANP32E, ZNF286A, RASGRF2, ARHGAP1, RGS18, ITM2C, CTSA, SPAG8, ASTN1, GAS2L1, LAMA2, FRMD4B, RAB31, NEDD4, KCNIP3, FIBIN, HIF3A, TMEM127, CKAP2L, COL5A1, MCTP1, PDLIM5, TPSAB1, ZEB2, C1QTNF1, COL5A3, LITAF, NCAPG, FREM2, INPP4B, GFPT2, SELPLG, FXYD6, SESTD1, TPST2, MUC1, SFMBT2, IL15, NEIL3, ACBD7, BBS1, ZNFX1, DTL, IL7R, ARPC1B, ZNF479, RAE1, TLR1, TGFB1I1, FSTL1, SULF1, TRIM56, SH2B3, ALS2, MOXD1, MBNL1, TNFAIP8, PLPP4, CDCA3, SORCS2, EEIG1, MGLL, TM7SF2, CDC45, WNT2B, SLC10A4, TMEM140, DRC4, KLHL6, ARNT2, KALRN, SERPINB5, SEC14L2, SLC49A4, DYNC2H1, CAD, FRAS1, PDSS1, RAMP2, SMTNL2, TUBB, CLXN, VDR, COQ8A, CROCC, SCHIP1, CDCA5, WASF1, AHNAK2, STXBP4, GINS1, TGFB1, AURKA, RCSD1, LY86, DAPP1, CSF1R, HCK, C1QTNF6, RAD9A, GPR68, ENDOD1, ZBTB5, MDFIC, CST7, IGFBP5, CD163, FAM124A, REEP5, NAB2, DYNC2LI1, S100A16, SUSD6, MPDZ, MYBL2, KCNJ12, CD14, LYRM4, PATZ1, MKS1, LUM, UBE2C, GPLD1, EIF4E2, TSPAN8, SSX2IP, THBD, LHFPL2, TLR6, OIP5, VTCN1, CLK2, TNFAIP2, B2M, MLKL, ECM2, GPR17, ACOT7, NLRC5, PKIA, MSH6, SLC16A10, FOXP4, CERS4, ZDHHC24, DDX52, PBRM1, PTPN5, DIO2, CPQ, ADAMTS12, ETV1, MYEF2, RASSF5, RNF19B, CBR3, PDGFRB, ANKRD7, SLC16A14, CCNYL1, SLC13A4, PBX4, PLCG1, FZD1, PI4K2B, SLC28A3, PTCH1, SMYD5, MYO18A, P3H1, TUBB8, LTBP4, HAVCR2, LILRB2, CKB, ACAN, VWA2, ACTC1, ARHGEF19, ATXN1, PSMB9, FOXN4, ARHGDIB, ACVR2B, IL4R, HSPB1, CXCL16, FMNL1, BLVRA, ILF2, ALDH1A3, CCNJ, CDCA2, MACROH2A2, PTPRE, PRKCE, TMEM87B, NNMT, COL6A6, LAT2, MAF, KIF27, PDZK1IP1, LACTB, ZNF391, IGF2BP3, ARL5B, CCNA2, HPS3, MMP13, EFNB3, HMOX1, EDEM1, CD84, COL6A1, MAGEL2, PIK3CG, KAT6B, SPAST, FBXO17, THBS4, ATP1A2, IL17RB, CCDC40, TMEM108, SLC16A3, ARHGAP30, RANBP1, GDF10, B4GALNT4, HTRA1, RAB2B, TP53TG3, FBP1, EVI2B, HTR3A, PRDM11, ZWILCH, IRF2, TNFSF13B, ANKRD45, LDLR, NUP160, PRR15, SPRR2F, NFKB1, TSR1, HLA-G, IL16, CLEC5A, NIBAN2, BIN2, DEFB1, LOXL2, GLI2, LRRK2, NCF2, LRATD1, CBX7, TGFBR2, MOGAT2, ZNF445, FANCF, ZFP41, NT5DC2, DMTN, CXCL10, IFI16, GARNL3, TCF7L1, PRRX1, ITGA5, CASP8, RAB11FIP2, GNS, CENPO, CD55, RAB43, RNASE6, SFRP4, PCDH7, BATF, MTF1, SLCO2B1, SOD2, CHI3L1, ADGRV1, PYHIN1, CD68, FBL, GPR84, NUSAP1, FBXO32, NOVA1, MRPS27, SPIRE2, FGF7, RNF150, CLASRP, FUT3, SGO2, SNN, NCF4, SPINK5, MEX3A, PPOX, GNG2, SOX6, MYO1C, E2F5, TEP1, TSEN2, GAL3ST3, ADAMTSL3, ARHGAP31, ZMYND15, CYP26B1, UNC5B, ATP8B1, SOX11, CHST10, ARHGAP18, ZNF337, MYL6B, ST6GALNAC3, NAP1L1, ASPM, ADAM19, XPO5, PRKG1, TAP1, CD69, PARP1, CEACAM1, LPXN, RAD54L, PFAS, PGD, GOLIM4, PPARGC1A, TMEM237, FBN1, NALCN, FANCE, CABYR, IL11RA, TTLL9, CADM4, TAP2, FZD2, SAE1, TPX2, FCGR1A, BDH2, FREM1, KIF2C, VANGL2, TYMS, SLC37A2, KIF3A, SEMA6C, ABCA1, NIBAN1, DEPDC1B, SERPINF1, SLC6A13, ZNF253, NDC80, SQSTM1, DTX3, AIF1, KIFC1, TIMP3, DCHS1, GMFG, RSPH10B, SFN, SEPHS1, VPS33A, CNTFR, ING5, ZC3HAV1L, MYO1F, PARP9, DUS1L, ITGA9, CSRP2, PAM, KIF15, CPSF3, NINJ1, ZNF35, LCN2, RNASEH2A, MTARC1, PPTC7, ARHGAP26, FBN2, USP21, SLC11A1, C1QB, TEX10, FLRT3, BIRC5, CBX1, PLEK, CCDC138, PGBD1, JARID2, DBI, SLC5A6, PRC1, PTPN18, KIAA1958, RPS6KA4, SPP1, ZBTB38, TMBIM1, PFKM, LRRN1, KIF1A, EVI2A, SPHK1, ZBTB4, CCN4, CD248, RAB38, RGMB, RHOG, TGFBI, ZNF428, CYTL1, GPNMB, PTGER3, CDR2L, HDGFL3, IL10RA, ZNF273, CCL11, KIAA1549, TNFRSF1A, NPHP1, CD37, CDC25C, CCDC77, LARGE2, GJB2, VPS13C, WIPF1, CKS1B, DLL1, PODNL1, DDX11, CKAP5, HSPA12B, SLC16A7, NUPR1, FOXRED2, PPP4C, PTAFR, KBTBD6, ADNP, NTN4, HIC2, IFITM1, GGH, LAIR1, UBALD2, COL15A1, SAR1B, UBE2T, H3-3A, HEY1, NSUN7, APOBEC3G, ARHGAP28, ASPN, BFSP1, SOX4, MICAL1, LRRC49, P2RY6, SMARCAD1, KCND2, ZNF232, CHSY1, OASL, SYNE1, FANCG, RABGAP1L, TLR5, IQGAP1, COL5A2, CDKN3, MTMR2, CENPE, CORIN, CDC6, SYNPO, TSHZ3, TYRO3, TMTC3, DZIP1, EZH2, MYO1B, MYD88, SEMA6A, PYCARD, LRRFIP1, SMARCE1, ZBTB34, STK10, CKAP2, RASSF2, BUB1B, KIF13B, ABHD3, MICAL2, CEP250, CLEC2B, RPAIN, EPHB4, C1QC, TAF11, MAN1A1, VGLL3, PSME2, DGKD, CCL5, PNMT, CBFA2T2, GPM6A, IQCC, TFAP2C, LY96, MT1B, AK5, THBS2, GBP5, DLK1, RND2, MAP3K2, TMEM132B, FUZ, DIAPH3, MYLK, ANGPTL2, ZFP1, CD74, ACAD10, MS4A6A, HDAC2, ENAH, CPEB4, FIZ1, TUT7, LMNB1, SIGLEC9, NETO2, PSAT1, GINS2, LRRIQ1, KAZALD1, KIF11, EIF4G2, ZNF248, SLC19A3, DRC3, CD53, B3GNT5, IGFBP2, ADCY7, KIT, EEA1, CASP7, CYRIA, PPP2R1A, ARL6IP5, C2, UBD, BATF2, FANCC, IFI27, LAMB1, ABL1, TRAF3IP3, NECTIN4, DUSP10, NETO1, STIM1, DTX3L, SP140, DBN1, COL1A2, MMP2, CDKN1A, GPRIN3, SLA, ZNF512, RASL11B, ZMAT3, IDH3A, CTSB, ALDH3B1, MVP, HLA-DPB1, CCHCR1, GLRX, PANK1, ELAVL1, TUT4, IKBKE, CORO1A, SPON2, SIGLEC1, KLHL23, DEPDC7, ABCA6, HLA-A, PIGR, XAF1, SUSD2, APLP1, P2RX7, ENPP6, ZNF14, BLM, SIPA1L2, F2R, DGUOK, NFATC2IP, LRP6, PTGS1, ANKRD13B, ARHGAP11A, RAD51C, CLUL1, CDCA7L, ARRDC2, FKBP15, CLDN6, NOTCH3, INCENP, GUCY1A1, VCAM1, ZNF793, KIF26B, TARBP2, DPP10, TOP2A, ASXL3, TRIM22, CREB3L1, TFRC, CRISPLD2, LMNA, NKIRAS2, LCE1A, SAMD13, ZC3HC1, LRR1, HCLS1, TRIM45, CDCP1, PGM2L1, PROM2, MMP11, KRT6C, ZNF8, SLAMF9, A2M, CFB, TFEC, COL3A1, TBC1D8, USP39, MSH5, ADGRG1, RHBDF2, BRIP1, VRK1, TSPOAP1, TNFRSF11A, CREB3L4, MYH9, GM2A, TDP1, ELMO1, CLU, PAFAH1B3, TJP3, RNF180, NUP210, WBP1, H4C3, ZNF660, ANLN, TEKT2, GNGT1, MLLT11, ZWINT, KIRREL1, ACKR3, RIPK3, DGKA, GIMAP1, APOL3, HSF2, SOX12, SLC46A3, RFX3, OGFRL1, PCLAF, COL16A1, PLVAP, WDHD1, LGI2, TMEM50A, RAC2, PSMB8, NLRC4, DONSON, CEP78, POLE2, RGS1, KIF18A, NCF1, CCDC8, PIMREG, RHOBTB1, NANS, SLC43A3, RAP2B, PANK3, LSP1, SENP3, KIAA0753, RNASE1, PDLIM3, ZNF100, POLR3B, ZNF738, CLDN19, GCK, TNFRSF9, FBXW5, MACF1, ZDHHC17, TFAP4, SIRPG, IFIH1, CLMP, FBXO6, CACNA2D2, CCDC80, MYO5A, SERTAD1, GPX7, CDC25A, TM6SF1, GLIPR1, RCOR2, PPP1R18, CCNB2, FCGR3A, KRTDAP, ERAL1, PCED1A, YWHAQ, ANTXR2, ERH, PTPRC, DNAI3, SYTL2, CCR5, LAMA1, SQOR, ZKSCAN7, MATCAP2, TCF12, PSMB10, FAM32A, GMNN, NTF3, COL4A1, TSPO, GPATCH3, GNB4, CEP76, SERPINE1, P4HA2, CAP1, SPDL1, SRP14, NRAS, GLI1, DACH1, PRR3, MEGF10, RBPMS2, TMEM45A, FUS, DNAJC3, SNRPC, PRPSAP2, CHST11, EDN3, CENPU, EXO1, CTSK, GLYATL2, BMF, ZNRF2, CDK8, CD3D, CAPSL, ZNF608, GATA4, EFCAB14, RGL1, HAS2, HNRNPA0, SH3GLB1, STAT3, LCP2, CD48, EDNRA, APOL2, VAV1, KIF23, SECTM1, WDR1, PIGU, PTPN1, CPNE2, DDOST, TEKT3, FN1, TCIRG1, KCNIP1, CHD7, RAD52, ZFP69B, CCL2, PLOD1, SCUBE3, SLC20A1, EPB41L5, SEC61A2, SLC25A15, RAB27A, CDAN1, ADCY9, ACTN1, CCL26, CIP2A, SLC26A6, E2F6, RTN2, PDE8A, RRM1, MND1, CSF1, CRISPLD1, STAR, ZNF679, CAMK1G, PTGIR, ELL2, NT5E, ADAMTSL1, BRD8, GIMAP2, EFCC1, ZNF10, GPR65, PDLIM7, PUM2, SMARCB1, PSD3, HYDIN, KCNN4, ALKBH2, CDKN2B, APBB1IP, ANPEP, MFSD1, PML, SP100, COL9A3, CDC20, PRPSAP1, GMDS, RNF213, ALX1, MSR1, SACK1D, TLR4, KLK7, VAX2, NPR2, JAZF1, NCKAP1L, HLA-C, TNFAIP6, TTK, POGLUT2, KHDC4, MTHFD2L, DCLK3, MSC, ZNF432, SLC37A1, LILRB4, PARS2, SMPD4, FYB1, DDX25, CDH11, STMN1, GALNT1, LRRFIP2, ELOVL1, ANXA1, DLEU7, LILRB1, ALPK2, RAPH1, MFAP2, JAML, AQP1, KRT6A, GREM1, GJB7, H4C13, ZNF682, TLR2, WNK2, ZNF594, INA, ALOX5, ZFYVE9, SLC35B4, UHRF1, ZBTB39, POSTN, ACSL1, HLA-F, NPR1, CYB5R4, TPPP3, ANKRD46, EFNA4, MAGI1, EFS, RTP4, IGSF21, LIG3, AP2S1, PIK3R2, ZNF469, TEAD2, ATRNL1, ABCA7, AURKB, TRDMT1, NEK3, CTSD, SAA1, ENTPD7, ARHGAP45, HLA-DRA, PLAGL2, HFM1, ACSL3, PCTP, TNNT3, ZNF708, CCNE2, C3, NAGA, CDC34, PDLIM2, DEPDC4, GLS2, HLA-DQB1, PHLDB2, MAPK8IP1, CDC7, RGS12, EXTL2, NEK2, TIPE2, LBR, LEFTY2, MBD2, RUNX2, CLSPN, RNF144A, ZNF496, FANCI, CDK6, DOCK8, IRF7, RIPPLY3, NAA16, TUB, GZMK, DDX20, TUT1, SAA2, GBP2, KLHL7, UBE2E3, OLFML2B, ZNF620, TICAM2, BCL3, TRPM4, GBP3, NBL1, TMEM154, SNX9, GBP4, RAB11FIP1, METTL21A, RNF149, ALOX5AP, COL8A1, PLXDC1, HASPIN, DHX35, OTUB2, CTIF, SFRP2, CHEK1, ADAMTS2, PAIP2B, KIF14, CENPF, TMEM158, TNFRSF13C, SMARCA2, SRGN, OPN4, TMEM97, TROAP, POLB, DMRT3, ZNF605, POLD4, ZNF678, ARG2, IL2RB, UBE2S, FGR, SFT2D3, TMEM63A, COL11A1, GRN, FANCM, BUD13, MED28, CYP2C8, LIN28B, KLHDC8A, ODC1, PCDHB3, ADAMTS19, EPAS1, TCF3, HLA-DMA, ITGAL, AJUBA, RNASEL, HPSE2, GDF11, SLC66A3, OPTN, SLC9A9, ZFP37, SLF1, PMP22, CA14, TCERG1L, MAN2A1, CENPA, CCNB1IP1, ESPL1, SAMD3, KYNU, CD86, SELP, PEG3, HLA-E, SPAG5, NEXN, NAP1L4, RFC4, GAL3ST4, TBC1D7, ACTR3B, COL4A2, LY75, IRX3, ZNF202, TIGD1, H2AZ1, OSTF1, MEST, IL15RA, GKAP1, IQUB, SERPINB1, UPP1, CENPK, MAD2L2, COL6A2, GIMAP4, GALNT10, RPRM, TRIM14, SLC16A12, FOXL2, ZNF71, PLEKHH1, TCN1, THBS1, OSCAR, EHMT2, MAP2K6, HLX, KLF7, PSMC1, MLPH, SUV39H2, ADAM21, ZNF875, FGFRL1, LRG1, KPNA2, PLA2R1, PLAUR, ASS1, XRCC2, MMD, PTPN22, LGR5, PARP14, CTHRC1, GLCCI1, NXNL2, TPST1, GRB14, EFNA3, TMPRSS4, FGF9, DNMT3B, CEBPD, HTRA4, PAPSS2, FXYD1, SLC34A2, CREBL2, NEK5, KRT23, LRRC17, CTSZ, TAGAP, CCDC102B, LXN, PLEKHG2, TOX3, IMPG2, C3AR1, ZBTB7A, ITGA4, UNC119B, MTF2, RSPH14, FCER1G, STEAP2, ZCCHC3, DUSP3, TIMELESS, IFT81, HOMER1, MCUB, LEPROT, ITGAX, LIMA1, STOM, GPSM3, ITGAV, FCGR2B, SPATA17, AAAS, ALS2CL, ZNF74, H2AZ2, SPATS2, MMP19, BCAP29, GPAM, MRPS9, LAMC1, SWAP70, PCMTD2, PHF11, GPT2, WFDC1, BACE1, DSN1, BICC1, EMILIN1, ACAA1, CORO1C, AGBL5, DNAAF4, SMO, ETV6, CACHD1, CEP68, CCT8L2, ATAD5, SPARC, COIL, CASP4, IGSF3, CH25H, APOC1, CPAP, SNRPA, TMEM62, GPR132, DOCK2, OTULIN, CCR1, MNDA, PLAAT4, FAM78A, ITGAM, PLAC9, CD82, PYGO1, ADAMTS18, LGALS9, LANCL2, BUB1, GPR137C, FSCN1, THYN1, SH3BGRL3, APOC2, FAM110B, DCN, TTC7A, P3H4, PARD6G, ITGB7, CTSS, RAD51AP1, CDCA8, TMPO, WDFY4, NCAM2, SLC24A5, NELL1, GAS2L3, IGSF6, FOXM1, MUC16, GCSH, THSD7B, TGOLN2, TEX101, GADD45B, PRR11, TBXAS1, ZKSCAN2, FGF17, TSPAN19, TUBB2A, FAM120A, ZNF208, PDGFRA, MMP14, HLA-B, PRDM1, TDG, IRAG1, BIRC3, BAZ2B, CDK4, HTATIP2, JAK1, ZNF692, SMC2, FGL2, ERBB3, TUBB3, BAZ1A, TAPBP, CASP1, VPS45, TMEFF1, ZSCAN25, PREPL, VASH2, FAS, POLD2, SLC24A3, LST1, TYROBP, SLC29A1, PRKCH, CHST6, BAMBI, CLEC7A, MOB3C, MCM10, CD4, FEN1, PSTK, TSPAN13, ENC1, PLAU, MCM8, KNL1, FBN3, ZNF322, PLK3, SLC31A2, ARFGEF3, SAMD9L, ZNF93, IPO9, STK33, STK17B, RAB2A, APOL1, RNF157, CRY1, SARS2, RBM12, LRRC15, DNAH7, HSDL1, MTMR9, ATP7B, SNAI2, GSTM3, SLC15A3, CD80, MCAM, TFEB, KIRREL2, ALLC, DPT, TNFRSF10A, HNMT, B4GALT6, DPYD, ATP8B4, FCGR2A, TUBA1C, NELFE, GBP1, GTSE1, ZBTB20, PDE4B, IL4I1, PTGIS, PRRG4, MYH6, L3MBTL1, CHN1, KPTN, TRIM43, HK3, GTF3C5, SLC19A2, RNPEPL1, WDR35, ZSCAN18, KCNJ8, SULT1C4, ETS1, ADORA3, PRMT6, CX3CR1, ITGA11, CXCL14, COPZ2, LRRC25, AEBP1, SPC25, SMARCD1, OTUD3, RAB15, NCAPH, ZNF92, LAPTM5, TRADD, DBF4, EMC3, SPPL2A, TNFSF4, SLAMF8, OLR1, FUT2, TNFRSF14, FAM20A, NLRC3, DHX57, PIP4K2A, JRK, PEDS1, CYP1B1, ACTB, SLFN5, SKP2, MAP4K4, SERPINH1, S100A6, TICAM1, CTSV, KLF2, NSD2, GAS1, SERPINA1, CFD, TREX1, SALL1, MELK, STEAP3, UCHL1, TAOK3, MAPRE1, ELF3, CCNB1, ADAM8, PARP2, RHBDL2, TREM2, FKBP3, CLIP1, PODN, ZNF3, DPH3, KLHDC3, ANKRD22, PBX2, TOM1, ZNF254, SHCBP1, ATP6V0E1, HMGCR, RHOBTB3, GSTM2, CYLD, DHX58, PAG1, TNFSF10, PARP12, SH3BGRL2, ESRRA, PCP4, LRP10, ADAMTS9, HLA-DRB1, BTBD3, RILP, IL21R, ZNF219, RAI14, MARCKSL1, RUNX1, NGRN, REEP3, CP, ST6GALNAC6, MAPK6, LYN, SALL2, FYCO1, PRTFDC1, CXCL12, WDR73, SUPT3H, TRIAP1, CDON, ZNF84, RPN2, TTI1, GIMAP8, OLFML1, WFIKKN2, AHNAK, MMP9, CAST, BAG3, CD2, GPR141, KIAA0513, ZNF239, SNRPE, SGIP1, ECM1, DAB2, HNRNPA1, MAP3K5, MEF2C, TRIM47, COLEC11, PRF1, CFAP100, EHD2, SRSF3, S100A11, APOL6, ALPL, CBR1, PHF21B, RRM2, COLEC12, ACP5, SIL1, ADAM12, CFLAR, COL2A1, COL6A3, TXNIP, SULF2, SYNGR2, WDR81, ZNF423, ZNF334, SBK1, MPEG1, GIMAP5, CKAP4, NPL, LRIG2, IGFL2, E2F7, SLIT1, LYZ, ISG20, PACRG, ARHGAP9, HACD3, NUAK1, MTFP1, PSTPIP2
